Paper: PMC10510089
Source: Rummagene, which extracts columns of genes from supplementary tables. Genes are given as human symbols even where the study used another organism, and not in the table's order.

Column: main.nxml--N
Caption: **Table 1**  Cognitive levels on the knowledge related to poor body posture among college students in a university in Wuhu, China, April 2023K1K2K3K4K5K6K7K8K9
Genes (6): KRT7 KRT4 KRT9 KRT1 KRT5 KRT3
